Gene lists read by software from the paper's tables and supplementary files (Rummagene). Names were converted to human gene symbols, whatever the organism studied; row order is not kept.

Genes (1364): AAAS, AAGAB, AAMP, AATF, ABCD1, ABCE1, ABCF3, ACAT1, ACAT2, ACO2, ACOT7, ACP1, ACSL3, ACSL4, ACSS1, ACTB, ACTG1, ACTL6A, ACTN1, ACTN4, ACTR2, ACTR3, ADAMTS2, ADAR, ADRM1, ADSS2, AFF3, AFG2A, AFG2B, AGFG1, AGPS, AGRN, AGTRAP, AHCTF1, AHNAK2, AHSA1, AIMP1, AIMP2, AK4, AK6, AKR1A1, ALDH16A1, ALDH2, ALG3, ALOX15, ALYREF, ANK2, ANP32A, ANP32E, ANXA2, AP2B1, AP2M1, AP2S1, AP3B1, AP3S1, ARCN1, ARF3, ARHGDIA, ARHGEF39, ARL6IP1, ARPC1A, ARPC1B, ARPC3, ARPC4, ARPC5, ARRB1, ARVCF, ASCC1, ASPH, ASPM, ATAD2, ATF1, ATIC, ATL3, ATP1B2, ATP1B3, ATP2B1, ATP5F1B, ATP5F1C, ATP5MJ, ATP5MK, ATP5PF, ATP6V1D, ATXN2L, AURKA, AURKB, BAG2, BAG5, BAK1, BANF1, BCAP31, BCAS2, BCCIP, BCL2L13, BCL9L, BDH2, BID, BLM, BLVRB, BPIFB1, BRCA1, BRCA2, BRI3BP, BSG, BTF3, BUB1, BUB3, BZW1, BZW2, C11orf98, C1QBP, C20orf96, C4BPA, CACYBP, CALM3, CALU, CAMSAP2, CAMSAP3, CAND1, CANT1, CAPN1, CAPN13, CAPN15, CAPNS1, CAPZA1, CAPZA2, CAPZB, CARHSP1, CARNMT1, CBX1, CBX3, CBX5, CCDC137, CCDC59, CCDC77, CCDC85C, CCDC88C, CCNB1, CCT2, CCT3, CCT4, CCT5, CCT6A, CCT7, CCT8, CD109, CD2AP, CD99, CDC123, CDC20, CDC23, CDC27, CDC42BPB, CDC45, CDC6, CDC73, CDCA2, CDK1, CDK2, CDK7, CDR2L, CENPC, CENPE, CENPF, CENPH, CENPI, CENPL, CENPN, CENPU, CEP152, CEP55, CERKL, CFAP52, CFL1, CHAF1A, CHAF1B, CHCHD2, CHCHD3, CHCHD4, CHEK1, CHML, CHMP1A, CHMP2A, CHORDC1, CHRAC1, CIP2A, CIRBP, CISD1, CISD2, CKAP2, CKAP5, CKS2, CLIC1, CLIP1, CLK4, CLNS1A, CLSPN, CLTB, CLUL1, CMAS, CMC2, CNOT2, CNOT9, CNP, COA6, COASY, COL12A1, COL1A1, COL1A2, COL3A1, COL4A2, COL5A1, COL6A1, COLGALT1, COMMD4, COPB2, COPS2, COPS6, COPS7A, COPS8, COPZ1, CORO1A, COX5A, COX5B, COX6B1, CPSF2, CPSF3, CRKL, CSDE1, CSE1L, CST5, CSTB, CSTF3, CTBP2, CTCF, CTNNA1, CTPS1, CTSL, CTU1, CUL4A, CUL4B, CWC27, CYC1, CYCS, DAD1, DAG1, DAP3, DARS1, DARS2, DBF4, DBN1, DCAF13, DCPH1, DCUN1D1, DCUN1D5, DDB1, DDX10, DDX21, DDX23, DDX41, DDX52, DDX56, DDX59, DDX60, DDX60L, DENR, DEPDC1B, DERA, DHCR7, DHFR, DHRS7, DHX36, DIABLO, DIAPH1, DIAPH3, DIP2B, DIS3, DKC1, DLD, DLGAP5, DMBT1, DMD, DNA2, DNAAF5, DNAJA1, DNAJB1, DNAJB11, DNAJC1, DNAJC9, DNM1L, DNPEP, DNTTIP2, DPYSL2, DRG1, DSG2, DSP, DTL, DTYMK, DUSP14, DUT, DVL3, DYNC1I2, DYNLL1, DYNLRB1, EAF1, EAF2, EBNA1BP2, ECH1, ECI1, EEF1E1, EFHD2, EGLN1, EHD1, EIF1AD, EIF1AX, EIF2AK1, EIF2AK3, EIF2B1, EIF2S1, EIF2S2, EIF2S3, EIF3B, EIF3D, EIF3E, EIF3H, EIF3I, EIF3J, EIF3K, EIF3M, EIF4A3, EIF4E, EIF4G1, EIF4H, EIF5A, EIF5B, EIF6, ELAVL1, ELFN1, EMC1, EMC7, EML2, ENO1, ENO3, ENOPH1, ENOX1, ENY2, EPN1, ERAL1, ERCC1, ERCC6L, ERH, ERI1, ERLIN1, ERRFI1, ESCO2, ESPL1, ETF1, ETFA, ETFB, EXO1, EXOSC2, EXOSC5, F10, F12, FAAP24, FADD, FAF2, FAM111B, FAM91A1, FANCD2, FANCI, FARSB, FASTKD4, FBL, FBXL18, FBXO17, FBXO22, FBXO5, FBXO9, FCF1, FCRL2, FCRL3, FDPS, FERMT2, FHL2, FHL3, FIP1L1, FKBP10, FKBP3, FKBP4, FKBP5, FKBP9, FLAD1, FMC1, FNDC3B, FOXK2, FRMD8, FSAF1, FTSJ3, FUBP1, FUBP3, FXR1, FYCO1, FYTTD1, G3BP1, GANAB, GARS1, GART, GBE1, GCDH, GCLC, GCLM, GEMIN7, GFM1, GFRA1, GGA2, GGH, GIMAP8, GINS1, GINS2, GINS3, GINS4, GLB1L3, GLOD4, GMFB, GMNN, GMPS, GNAI3, GNB4, GNG12, GOPC, GOT2, GPC1, GPC3, GPD2, GPIHBP1, GPKOW, GPN1, GPR15, GRPEL1, GRSF1, GSK3A, GSS, GSTM2, GTF2A1, GTF2E2, GTF3C5, GTF3C6, GTPBP4, H2AX, H2AZ1, H2AZ2, H2BC12, H2BC4, H2BC5, HADHA, HAL, HARS1, HARS2, HASPIN, HAT1, HCCS, HDAC2, HDGF, HDGFL3, HEATR1, HEBP2, HELLS, HERC1, HERC4, HGS, HIBADH, HJURP, HMBS, HMGA1, HMGA2, HMGB1, HMGB2, HMGN3, HMMR, HNRNPA0, HNRNPA1, HNRNPA2B1, HNRNPA3, HNRNPAB, HNRNPC, HNRNPD, HNRNPF, HNRNPH3, HNRNPK, HNRNPL, HNRNPR, HNRNPU, HNRNPUL1, HOMER1, HPF1, HPRT1, HROB, HSD17B13, HSP90AA1, HSPA1A, HSPA2, HSPA4, HSPA6, HSPA9, HSPD1, HSPE1, HTATIP2, IARS2, IFI35, IGF2BP2, IGF2BP3, IGSF8, IKBIP, IL1A, IMMT, IMP4, INCENP, INF2, INTS13, INTS7, INTS8, IPO5, IPO7, IPO9, IQGAP3, IRF2BP1, ISG20L2, ITGA2, ITGA6, ITGB1, ITPKC, IWS1, JAGN1, JCHAIN, JOSD1, JPT1, JPT2, JUP, KCNK1, KCTD15, KCTD5, KHDRBS1, KIF11, KIF15, KIF18B, KIF20A, KIF20B, KIF23, KIF2C, KIFC1, KLC2, KLF5, KNL1, KNOP1, KNTC1, KPNA1, KPNA2, KPNA4, KPNB1, KRR1, KRT14, KRT16, KRT17, KRT18, KRT6A, KRT6B, KRT7, KRT8, KRT81, KRT86, KTN1, L3MBTL3, LAMB1, LAMC1, LANCL1, LANCL2, LARP4, LARP6, LASP1, LBR, LDHB, LEO1, LETM1, LIMD1, LIN9, LLPH, LMNA, LRIF1, LRRC56, LRRC59, LSG1, LSM11, LSM12, LSM14A, LSM3, LSM4, LSM5, LYAR, MACROH2A1, MAD1L1, MAD2L1, MAEA, MAGOHB, MAIP1, MALSU1, MAMDC2, MAP1B, MAP2K1, MAP2K3, MAP3K7, MAPRE1, MASTL, MB21D2, MBOAT7, MCAM, MCAT, MCM10, MCM2, MCM4, MCM5, MCM6, MCM7, MCRS1, MDH1, MDH2, MED15, MESD, METAP1, METTL5, METTL8, MGST3, MICAL3, MICU3, MIF, MINPP1, MISP, MIX23, MLF2, MLLT6, MMADHC, MNAT1, MOV10, MPLKIP, MPZL1, MRFAP1, MRM3, MRPL1, MRPL10, MRPL11, MRPL12, MRPL13, MRPL15, MRPL16, MRPL17, MRPL19, MRPL21, MRPL22, MRPL28, MRPL3, MRPL30, MRPL32, MRPL37, MRPL39, MRPL44, MRPL46, MRPL47, MRPL51, MRPL52, MRPL9, MRPS10, MRPS11, MRPS12, MRPS16, MRPS17, MRPS18C, MRPS24, MRPS27, MRPS34, MRPS35, MRPS5, MRPS9, MRTO4, MSX2, MTCH2, MTCL1, MTDH, MTERF3, MTHFD1, MTHFD1L, MTHFD2, MTIF2, MTRF1L, MTX2, MYL12A, MYO1E, MZT2B, NAA15, NAA20, NAA30, NAA50, NACA, NACC1, NAF1, NBN, NCAPD2, NCAPG2, NCAPH, NCBP1, NCBP2, NCCRP1, NCEH1, NCKAP1, NDC1, NDC80, NDRG1, NDRG2, NDUFA10, NDUFA8, NDUFA9, NDUFAB1, NDUFAF2, NDUFB3, NDUFB4, NDUFS2, NEDD1, NEIL3, NEMP1, NEMP2, NES, NGRN, NIBAN2, NIFK, NIP7, NLN, NMD3, NME1, NME2, NME4, NMI, NMT1, NOC4L, NOCT, NOL10, NOL11, NOP10, NOP16, NOP2, NOPCHAP1, NPLOC4, NPM1, NPTN, NRAS, NRBP1, NRXN3, NSD2, NSUN2, NSUN7, NT5C3A, NUCKS1, NUDCD1, NUDCD3, NUDT1, NUDT15, NUF2, NUFIP1, NUMBL, NUP107, NUP35, NUP37, NUP50, NUP54, NUP62, NUP88, NUSAP1, OAS1, OAS3, OASL, OGDH, OGFOD1, OGN, OGT, OLA1, OPA1, OPN3, ORC2, ORC6, OSBPL10, OSGEP, OTUB1, OTUD6B, P4HA1, P4HA2, PABPC1, PABPC1L, PAFAH1B2, PAFAH1B3, PAICS, PAK1, PAK2, PAK4, PALLD, PAQR4, PAQR5, PARP1, PAWR, PCBP1, PCBP2, PCDH7, PCLAF, PCNA, PCYT1A, PDAP1, PDCD10, PDCD2L, PDCD5, PDCD6IP, PDCL3, PDGFB, PDHA1, PDHX, PDLIM5, PDLIM7, PDXK, PEBP1, PELO, PFDN2, PFN1, PGAM1, PGD, PGK1, PGM1, PGM2, PGP, PHB1, PHB2, PHC2, PHF1, PHF14, PHF5A, PHLDB2, PICALM, PIEZO1, PIGR, PIH1D1, PIMREG, PIR, PITPNB, PKM, PKP2, PKP3, PLA2G1B, PLBD1, PLBD2, PLEKHB1, PLEKHG3, PLEKHS1, PLIN3, PLK4, PLOD1, PLOD3, PLS1, PML, PNO1, PNP, POFUT1, POGLUT2, POGLUT3, POLA2, POLD1, POLD2, POLDIP2, POLQ, POLR2H, POLR2K, POLR3G, POMP, POP1, PPARG, PPAT, PPFIBP1, PPIA, PPIC, PPID, PPIF, PPM1G, PPME1, PPOX, PPP1CC, PPP1R13L, PPP1R14B, PPP2CA, PPP2R1B, PPP2R2C, PPP3CA, PPP4C, PPP5C, PPP6R1, PRC1, PRDX6, PRIM1, PRIM2, PRKCD, PRKDC, PRMT1, PRMT3, PRMT5, PROCR, PRPF31, PRPF4, PRPF40A, PRR11, PSMA1, PSMA2, PSMA3, PSMA4, PSMA5, PSMB1, PSMB2, PSMB4, PSMB5, PSMB6, PSMB7, PSMC1, PSMC3, PSMC3IP, PSMC4, PSMC5, PSMC6, PSMD1, PSMD11, PSMD12, PSMD13, PSMD14, PSMD2, PSMD4, PSMD8, PSMD9, PSME2, PSME3, PSPH, PSRC1, PSTPIP2, PTBP3, PTDSS1, PTER, PTGES, PTGES3, PTGFRN, PTMA, PTPN12, PTRH2, PTX3, PUF60, PUS1, PVR, PWP1, PXN, PYGL, RAB10, RAB11A, RAB1A, RAB1B, RAB21, RAB5IF, RAC1, RACGAP1, RAD18, RAD23A, RAD23B, RAD51AP1, RALA, RALGPS2, RAMAC, RAN, RANBP1, RARS1, RASAL2, RAVER1, RBBP7, RBCK1, RBM14, RBM15, RBM27, RBM42, RCAN2, RCC1L, RCC2, RCN1, RCOR1, RDM1, RDX, RECQL4, RELA, REXO4, RFC2, RFC3, RFC4, RFC5, RIC8A, RIF1, RLIG1, RNASEH2A, RNF10, RNF2, RNF7, RNPEP, RNPS1, ROR2, RPA3, RPE, RPL38, RPL39L, RPL4, RPP25, RPP30, RPP40, RPS16, RPS19, RPS6KA4, RPTOR, RPUSD1, RRM1, RRM2, RRP1, RRP1B, RRP7A, RRS1, RSL1D1, RSPH9, RSRC1, RSRP1, RTCA, RTL5, RTN3, RTN4, RTRAF, RUVBL1, RWDD4, S100A10, S100A11, S100A16, SAAL1, SACK1H, SACS, SAE1, SALL2, SAP30BP, SASS6, SAT2, SCAF4, SCD, SCO1, SCPEP1, SDHA, SEC13, SEC23A, SEC61G, SELENBP1, SEPTIN2, SEPTIN4, SEPTIN8, SERPINH1, SET, SF3B4, SF3B6, SFN, SFXN1, SGTA, SH3GL1, SHCBP1, SHKBP1, SIRT4, SKA2, SKA3, SKAP2, SLBP, SLC16A1, SLC16A3, SLC20A1, SLC25A22, SLC25A24, SLC25A3, SLC25A43, SLC27A4, SLC38A2, SLC3A2, SLIRP, SLMAP, SLX9, SMAD3, SMAD9, SMC2, SMC4, SMG7, SMG9, SMNDC1, SMPD4, SMS, SNRNP27, SNRPA1, SNRPB, SNRPD2, SNRPE, SNTB1, SNTB2, SNU13, SNW1, SNX30, SNX9, SOD1, SOD2, SORL1, SOWAHC, SPAG5, SPATS2, SPATS2L, SPC25, SPDL1, SPECC1, SPINDOC, SPTLC1, SQOR, SREK1IP1, SRM, SRP19, SRP68, SRP72, SRPK1, SRSF1, SRSF9, SS18L1, SSB, SSBP1, SSR4, ST13, STAM, STAT1, STIP1, STK24, STK26, STK3, STRAP, STX18, STXBP1, SUMO1, SUMO2, SUMO3, SUV39H1, SUZ12, SYAP1, SYDE1, SYMPK, SYNE1, TACC3, TACO1, TAF15, TAF1A, TAF2, TAP1, TARDBP, TATDN1, TBC1D31, TBCA, TBCD, TBK1, TBL2, TCAF1, TCOF1, TCP1, TES, TEX10, TFAM, TFDP1, TFG, TFRC, THAP10, THEMIS, THG1L, THOC3, THUMPD3, THYN1, TIMELESS, TIMM17A, TIMM23, TIMM50, TIMM8A, TIPIN, TK1, TKFC, TLR2, TM9SF3, TM9SF4, TMA16, TMED10, TMED9, TMEM106B, TMEM184B, TMEM33, TMOD3, TMPO, TMT1A, TMTC3, TMX1, TMX2, TNIP1, TNPO1, TNPO3, TNS1, TOMM22, TOMM40, TONSL, TOP2A, TOR1A, TOR4A, TP53I3, TPD52L2, TPI1, TPM3, TPRKB, TPX2, TRA2B, TRDMT1, TRIM6, TRIP12, TRIP13, TRIP4, TRMT10A, TSLIG3A, TSPYL2, TSR1, TSR3, TTC4, TTK, TUBA1B, TUBA1C, TUBA4A, TUBB3, TUBB6, TUBG1, TUBGCP3, TUFT1, TWF1, TWNK, TXN, TXNDC9, TXNRD1, TYMS, U2SURP, UAP1, UBA1, UBA2, UBA6, UBC, UBE2C, UBE2D3, UBE2E1, UBE2I, UBE2K, UBE2L3, UBE2N, UBE2S, UBE2T, UBE2V2, UBL4A, UBLCP1, UBQLN1, UCHL5, UFD1, UGDH, UGP2, UHMK1, UMPS, UNC45A, UQCRB, UQCRC1, UQCRQ, URB2, URM1, USP1, USP14, USP4, USP5, UTP15, UTP6, VANGL1, VARS1, VASP, VAV2, VCL, VDAC1, VDAC2, VDAC3, VIRMA, VPS18, VPS25, VPS37B, VTA1, VTN, WARS2, WASF1, WBP11, WDHD1, WDR1, WDR3, WDR36, WDR4, WDR43, WDR53, WDR62, WDR74, WDR75, WSB2, WWP1, XPNPEP1, XPO1, XRCC4, XRCC5, XRCC6, XXYLT1, YARS2, YBX1, YBX3, YES1, YKT6, YME1L1, YWHAB, YWHAE, YWHAG, YWHAZ, YY1, ZBTB38, ZBTB48, ZC3H12C, ZC3H12D, ZC3H14, ZC3H15, ZC3H18, ZCCHC9, ZCRB1, ZFP64, ZNF101, ZNF14, ZNF185, ZNF207, ZNF248, ZNF253, ZNF266, ZNF281, ZNF287, ZNF396, ZNF43, ZNF44, ZNF512, ZNF526, ZNF555, ZNF574, ZNF589, ZNF630, ZNF682, ZNF69, ZNF706, ZPR1, ZWILCH
Column: Table2.XLSX-Sumpplementary_table1_unicox_RB-uni_cox_sig_genes
Caption: Click here for additional data file

Genes (1366): AAAS, AAGAB, AAMP, AATF, ABCD1, ABCE1, ABCF3, ACAT1, ACAT2, ACO2, ACOT7, ACP1, ACSL3, ACSL4, ACSS1, ACTB, ACTG1, ACTL6A, ACTN1, ACTN4, ACTR2, ACTR3, ADAMTS2, ADAR, ADRM1, ADSS2, AFF3, AFG2A, AFG2B, AGFG1, AGPS, AGRN, AGTRAP, AHCTF1, AHNAK2, AHSA1, AIMP1, AIMP2, AK4, AK6, AKR1A1, ALDH16A1, ALDH2, ALG3, ALOX15, ALYREF, ANK2, ANP32A, ANP32E, ANXA2, AP2B1, AP2M1, AP2S1, AP3B1, AP3S1, ARCN1, ARF3, ARHGDIA, ARHGEF39, ARL6IP1, ARPC1A, ARPC1B, ARPC3, ARPC4, ARPC5, ARRB1, ARVCF, ASCC1, ASPH, ASPM, ATAD2, ATF1, ATIC, ATL3, ATP1B2, ATP1B3, ATP2B1, ATP5F1B, ATP5F1C, ATP5MJ, ATP5MK, ATP5PF, ATP6V1D, ATXN2L, AURKA, AURKB, BAG2, BAG5, BAK1, BANF1, BCAP31, BCAS2, BCCIP, BCL2L13, BCL9L, BDH2, BID, BLM, BLVRB, BPIFB1, BRCA1, BRCA2, BRI3BP, BSG, BTF3, BUB1, BUB3, BZW1, BZW2, C11orf98, C1QBP, C20orf96, C4BPA, CACYBP, CALM3, CALU, CAMSAP2, CAMSAP3, CAND1, CANT1, CAPN1, CAPN13, CAPN15, CAPNS1, CAPZA1, CAPZA2, CAPZB, CARHSP1, CARNMT1, CBX1, CBX3, CBX5, CCDC137, CCDC59, CCDC77, CCDC85C, CCDC88C, CCNB1, CCT2, CCT3, CCT4, CCT5, CCT6A, CCT7, CCT8, CD109, CD2AP, CD99, CDC123, CDC20, CDC23, CDC27, CDC42BPB, CDC45, CDC6, CDC73, CDCA2, CDK1, CDK2, CDK7, CDR2L, CENPC, CENPE, CENPF, CENPH, CENPI, CENPL, CENPN, CENPU, CEP152, CEP55, CERKL, CFAP52, CFL1, CHAF1A, CHAF1B, CHCHD2, CHCHD3, CHCHD4, CHEK1, CHML, CHMP1A, CHMP2A, CHORDC1, CHRAC1, CIP2A, CIRBP, CISD1, CISD2, CKAP2, CKAP5, CKS2, CLIC1, CLIP1, CLK4, CLNS1A, CLSPN, CLTB, CLUL1, CMAS, CMC2, CNOT2, CNOT9, CNP, COA6, COASY, COL12A1, COL1A1, COL1A2, COL3A1, COL4A2, COL5A1, COL6A1, COLGALT1, COMMD4, COPB2, COPS2, COPS6, COPS7A, COPS8, COPZ1, CORO1A, COX5A, COX5B, COX6B1, CPSF2, CPSF3, CRKL, CSDE1, CSE1L, CST5, CSTB, CSTF3, CTBP2, CTCF, CTNNA1, CTPS1, CTSL, CTU1, CUL4A, CUL4B, CWC27, CYC1, CYCS, DAD1, DAG1, DAP3, DARS1, DARS2, DBF4, DBN1, DCAF13, DCPH1, DCUN1D1, DCUN1D5, DDB1, DDX10, DDX21, DDX23, DDX41, DDX52, DDX56, DDX59, DDX60, DDX60L, DENR, DEPDC1B, DERA, DHCR7, DHFR, DHRS7, DHX36, DIABLO, DIAPH1, DIAPH3, DIP2B, DIS3, DKC1, DLD, DLGAP5, DMBT1, DMD, DNA2, DNAAF5, DNAJA1, DNAJB1, DNAJB11, DNAJC1, DNAJC9, DNM1L, DNPEP, DNTTIP2, DPYSL2, DRG1, DSG2, DSP, DTL, DTYMK, DUSP14, DUT, DVL3, DYNC1I2, DYNLL1, DYNLRB1, EAF1, EAF2, EBNA1BP2, ECH1, ECI1, EEF1E1, EFHD2, EGLN1, EHD1, EIF1AD, EIF1AX, EIF2AK1, EIF2AK3, EIF2B1, EIF2S1, EIF2S2, EIF2S3, EIF3B, EIF3D, EIF3E, EIF3H, EIF3I, EIF3J, EIF3K, EIF3M, EIF4A3, EIF4E, EIF4G1, EIF4H, EIF5A, EIF5B, EIF6, ELAVL1, ELFN1, EMC1, EMC7, EML2, ENO1, ENO3, ENOPH1, ENOX1, ENY2, EPN1, ERAL1, ERCC1, ERCC6L, ERH, ERI1, ERLIN1, ERRFI1, ESCO2, ESPL1, ETF1, ETFA, ETFB, EXO1, EXOSC2, EXOSC5, F10, F12, FAAP24, FADD, FAF2, FAM111B, FAM91A1, FANCD2, FANCI, FARSB, FASTKD4, FBL, FBXL18, FBXO17, FBXO22, FBXO5, FBXO9, FCF1, FCRL2, FCRL3, FDPS, FERMT2, FHL2, FHL3, FIP1L1, FKBP10, FKBP3, FKBP4, FKBP5, FKBP9, FLAD1, FMC1, FNDC3B, FOXK2, FRMD8, FSAF1, FTSJ3, FUBP1, FUBP3, FXR1, FYCO1, FYTTD1, G3BP1, GANAB, GARS1, GART, GBE1, GCDH, GCLC, GCLM, GEMIN7, GFM1, GFRA1, GGA2, GGH, GIMAP8, GINS1, GINS2, GINS3, GINS4, GLB1L3, GLOD4, GMFB, GMNN, GMPS, GNAI3, GNB4, GNG12, GOPC, GOT2, GPC1, GPC3, GPD2, GPIHBP1, GPKOW, GPN1, GPR15, GRPEL1, GRSF1, GSK3A, GSS, GSTM2, GTF2A1, GTF2E2, GTF3C5, GTF3C6, GTPBP4, H2AX, H2AZ1, H2AZ2, H2BC12, H2BC4, H2BC5, HADHA, HAL, HARS1, HARS2, HASPIN, HAT1, HCCS, HDAC2, HDGF, HDGFL3, HEATR1, HEBP2, HELLS, HERC1, HERC4, HGS, HIBADH, HJURP, HMBS, HMGA1, HMGA2, HMGB1, HMGB2, HMGN3, HMMR, HNRNPA0, HNRNPA1, HNRNPA2B1, HNRNPA3, HNRNPAB, HNRNPC, HNRNPD, HNRNPF, HNRNPH3, HNRNPK, HNRNPL, HNRNPR, HNRNPU, HNRNPUL1, HOMER1, HPF1, HPRT1, HROB, HSD17B13, HSP90AA1, HSPA1A, HSPA2, HSPA4, HSPA6, HSPA9, HSPD1, HSPE1, HTATIP2, IARS2, IFI35, IGF2BP2, IGF2BP3, IGSF8, IKBIP, IL1A, IMMT, IMP4, INCENP, INF2, INTS13, INTS7, INTS8, IPO5, IPO7, IPO9, IQGAP3, IRF2BP1, ISG20L2, ITGA2, ITGA6, ITGB1, ITPKC, IWS1, JAGN1, JCHAIN, JOSD1, JPT1, JPT2, JUP, KCNK1, KCTD15, KCTD5, KHDRBS1, KIF11, KIF15, KIF18B, KIF20A, KIF20B, KIF23, KIF2C, KIFC1, KLC2, KLF5, KNL1, KNOP1, KNTC1, KPNA1, KPNA2, KPNA4, KPNB1, KRR1, KRT14, KRT16, KRT17, KRT18, KRT6A, KRT6B, KRT7, KRT8, KRT81, KRT86, KTN1, L3MBTL3, LAMB1, LAMC1, LANCL1, LANCL2, LARP4, LARP6, LASP1, LBR, LDHB, LEO1, LETM1, LIMD1, LIN9, LLPH, LMNA, LRIF1, LRRC56, LRRC59, LSG1, LSM11, LSM12, LSM14A, LSM3, LSM4, LSM5, LYAR, MACROH2A1, MAD1L1, MAD2L1, MAEA, MAGOHB, MAIP1, MALSU1, MAMDC2, MAP1B, MAP2K1, MAP2K3, MAP3K7, MAPRE1, MASTL, MB21D2, MBOAT7, MCAM, MCAT, MCM10, MCM2, MCM4, MCM5, MCM6, MCM7, MCRS1, MDH1, MDH2, MED15, MESD, METAP1, METTL5, METTL8, MGST3, MICAL3, MICU3, MIF, MINPP1, MISP, MIX23, MLF2, MLLT6, MMADHC, MNAT1, MOV10, MPLKIP, MPZL1, MRFAP1, MRM3, MRPL1, MRPL10, MRPL11, MRPL12, MRPL13, MRPL15, MRPL16, MRPL17, MRPL19, MRPL21, MRPL22, MRPL28, MRPL3, MRPL30, MRPL32, MRPL37, MRPL39, MRPL44, MRPL46, MRPL47, MRPL51, MRPL52, MRPL9, MRPS10, MRPS11, MRPS12, MRPS16, MRPS17, MRPS18C, MRPS24, MRPS27, MRPS34, MRPS35, MRPS5, MRPS9, MRTO4, MSX2, MTCH2, MTCL1, MTDH, MTERF3, MTHFD1, MTHFD1L, MTHFD2, MTIF2, MTRF1L, MTX2, MYL12A, MYO1E, MZT2B, NAA15, NAA20, NAA30, NAA50, NACA, NACC1, NAF1, NBN, NCAPD2, NCAPG2, NCAPH, NCBP1, NCBP2, NCCRP1, NCEH1, NCKAP1, NDC1, NDC80, NDRG1, NDRG2, NDUFA10, NDUFA8, NDUFA9, NDUFAB1, NDUFAF2, NDUFB3, NDUFB4, NDUFS2, NEDD1, NEIL3, NEMP1, NEMP2, NES, NGRN, NIBAN2, NIFK, NIP7, NKX2-1, NKX3-1, NLN, NMD3, NME1, NME2, NME4, NMI, NMT1, NOC4L, NOCT, NOL10, NOL11, NOP10, NOP16, NOP2, NOPCHAP1, NPLOC4, NPM1, NPTN, NRAS, NRBP1, NRXN3, NSD2, NSUN2, NSUN7, NT5C3A, NUCKS1, NUDCD1, NUDCD3, NUDT1, NUDT15, NUF2, NUFIP1, NUMBL, NUP107, NUP35, NUP37, NUP50, NUP54, NUP62, NUP88, NUSAP1, OAS1, OAS3, OASL, OGDH, OGFOD1, OGN, OGT, OLA1, OPA1, OPN3, ORC2, ORC6, OSBPL10, OSGEP, OTUB1, OTUD6B, P4HA1, P4HA2, PABPC1, PABPC1L, PAFAH1B2, PAFAH1B3, PAICS, PAK1, PAK2, PAK4, PALLD, PAQR4, PAQR5, PARP1, PAWR, PCBP1, PCBP2, PCDH7, PCLAF, PCNA, PCYT1A, PDAP1, PDCD10, PDCD2L, PDCD5, PDCD6IP, PDCL3, PDGFB, PDHA1, PDHX, PDLIM5, PDLIM7, PDXK, PEBP1, PELO, PFDN2, PFN1, PGAM1, PGD, PGK1, PGM1, PGM2, PGP, PHB1, PHB2, PHC2, PHF1, PHF14, PHF5A, PHLDB2, PICALM, PIEZO1, PIGR, PIH1D1, PIMREG, PIR, PITPNB, PKM, PKP2, PKP3, PLA2G1B, PLBD1, PLBD2, PLEKHB1, PLEKHG3, PLEKHS1, PLIN3, PLK4, PLOD1, PLOD3, PLS1, PML, PNO1, PNP, POFUT1, POGLUT2, POGLUT3, POLA2, POLD1, POLD2, POLDIP2, POLQ, POLR2H, POLR2K, POLR3G, POMP, POP1, PPARG, PPAT, PPFIBP1, PPIA, PPIC, PPID, PPIF, PPM1G, PPME1, PPOX, PPP1CC, PPP1R13L, PPP1R14B, PPP2CA, PPP2R1B, PPP2R2C, PPP3CA, PPP4C, PPP5C, PPP6R1, PRC1, PRDX6, PRIM1, PRIM2, PRKCD, PRKDC, PRMT1, PRMT3, PRMT5, PROCR, PRPF31, PRPF4, PRPF40A, PRR11, PSMA1, PSMA2, PSMA3, PSMA4, PSMA5, PSMB1, PSMB2, PSMB4, PSMB5, PSMB6, PSMB7, PSMC1, PSMC3, PSMC3IP, PSMC4, PSMC5, PSMC6, PSMD1, PSMD11, PSMD12, PSMD13, PSMD14, PSMD2, PSMD4, PSMD8, PSMD9, PSME2, PSME3, PSPH, PSRC1, PSTPIP2, PTBP3, PTDSS1, PTER, PTGES, PTGES3, PTGFRN, PTMA, PTPN12, PTRH2, PTX3, PUF60, PUS1, PVR, PWP1, PXN, PYGL, RAB10, RAB11A, RAB1A, RAB1B, RAB21, RAB5IF, RAC1, RACGAP1, RAD18, RAD23A, RAD23B, RAD51AP1, RALA, RALGPS2, RAMAC, RAN, RANBP1, RARS1, RASAL2, RAVER1, RBBP7, RBCK1, RBM14, RBM15, RBM27, RBM42, RCAN2, RCC1L, RCC2, RCN1, RCOR1, RDM1, RDX, RECQL4, RELA, REXO4, RFC2, RFC3, RFC4, RFC5, RIC8A, RIF1, RLIG1, RNASEH2A, RNF10, RNF2, RNF7, RNPEP, RNPS1, ROR2, RPA3, RPE, RPL38, RPL39L, RPL4, RPP25, RPP30, RPP40, RPS16, RPS19, RPS6KA4, RPTOR, RPUSD1, RRM1, RRM2, RRP1, RRP1B, RRP7A, RRS1, RSL1D1, RSPH9, RSRC1, RSRP1, RTCA, RTL5, RTN3, RTN4, RTRAF, RUVBL1, RWDD4, S100A10, S100A11, S100A16, SAAL1, SACK1H, SACS, SAE1, SALL2, SAP30BP, SASS6, SAT2, SCAF4, SCD, SCO1, SCPEP1, SDHA, SEC13, SEC23A, SEC61G, SELENBP1, SEPTIN2, SEPTIN4, SEPTIN8, SERPINH1, SET, SF3B4, SF3B6, SFN, SFXN1, SGTA, SH3GL1, SHCBP1, SHKBP1, SIRT4, SKA2, SKA3, SKAP2, SLBP, SLC16A1, SLC16A3, SLC20A1, SLC25A22, SLC25A24, SLC25A3, SLC25A43, SLC27A4, SLC38A2, SLC3A2, SLIRP, SLMAP, SLX9, SMAD3, SMAD9, SMC2, SMC4, SMG7, SMG9, SMNDC1, SMPD4, SMS, SNRNP27, SNRPA1, SNRPB, SNRPD2, SNRPE, SNTB1, SNTB2, SNU13, SNW1, SNX30, SNX9, SOD1, SOD2, SORL1, SOWAHC, SPAG5, SPATS2, SPATS2L, SPC25, SPDL1, SPECC1, SPINDOC, SPTLC1, SQOR, SREK1IP1, SRM, SRP19, SRP68, SRP72, SRPK1, SRSF1, SRSF9, SS18L1, SSB, SSBP1, SSR4, ST13, STAM, STAT1, STIP1, STK24, STK26, STK3, STRAP, STX18, STXBP1, SUMO1, SUMO2, SUMO3, SUV39H1, SUZ12, SYAP1, SYDE1, SYMPK, SYNE1, TACC3, TACO1, TAF15, TAF1A, TAF2, TAP1, TARDBP, TATDN1, TBC1D31, TBCA, TBCD, TBK1, TBL2, TCAF1, TCOF1, TCP1, TES, TEX10, TFAM, TFDP1, TFG, TFRC, THAP10, THEMIS, THG1L, THOC3, THUMPD3, THYN1, TIMELESS, TIMM17A, TIMM23, TIMM50, TIMM8A, TIPIN, TK1, TKFC, TLR2, TM9SF3, TM9SF4, TMA16, TMED10, TMED9, TMEM106B, TMEM184B, TMEM33, TMOD3, TMPO, TMT1A, TMTC3, TMX1, TMX2, TNIP1, TNPO1, TNPO3, TNS1, TOMM22, TOMM40, TONSL, TOP2A, TOR1A, TOR4A, TP53I3, TPD52L2, TPI1, TPM3, TPRKB, TPX2, TRA2B, TRDMT1, TRIM6, TRIP12, TRIP13, TRIP4, TRMT10A, TSLIG3A, TSPYL2, TSR1, TSR3, TTC4, TTK, TUBA1B, TUBA1C, TUBA4A, TUBB3, TUBB6, TUBG1, TUBGCP3, TUFT1, TWF1, TWNK, TXN, TXNDC9, TXNRD1, TYMS, U2SURP, UAP1, UBA1, UBA2, UBA6, UBC, UBE2C, UBE2D3, UBE2E1, UBE2I, UBE2K, UBE2L3, UBE2N, UBE2S, UBE2T, UBE2V2, UBL4A, UBLCP1, UBQLN1, UCHL5, UFD1, UGDH, UGP2, UHMK1, UMPS, UNC45A, UQCRB, UQCRC1, UQCRQ, URB2, URM1, USP1, USP14, USP4, USP5, UTP15, UTP6, VANGL1, VARS1, VASP, VAV2, VCL, VDAC1, VDAC2, VDAC3, VIRMA, VPS18, VPS25, VPS37B, VTA1, VTN, WARS2, WASF1, WBP11, WDHD1, WDR1, WDR3, WDR36, WDR4, WDR43, WDR53, WDR62, WDR74, WDR75, WSB2, WWP1, XPNPEP1, XPO1, XRCC4, XRCC5, XRCC6, XXYLT1, YARS2, YBX1, YBX3, YES1, YKT6, YME1L1, YWHAB, YWHAE, YWHAG, YWHAZ, YY1, ZBTB38, ZBTB48, ZC3H12C, ZC3H12D, ZC3H14, ZC3H15, ZC3H18, ZCCHC9, ZCRB1, ZFP64, ZNF101, ZNF14, ZNF185, ZNF207, ZNF248, ZNF253, ZNF266, ZNF281, ZNF287, ZNF396, ZNF43, ZNF44, ZNF512, ZNF526, ZNF555, ZNF574, ZNF589, ZNF630, ZNF682, ZNF69, ZNF706, ZPR1, ZWILCH
Column: Table1.XLSX-Supplementary_table_3_coexpress-gene_RBPs
Caption: Click here for additional data file

Genes (194): ACKR1, ACTG1, ADA2, ADAR, ADIPOR2, ADRB1, ADRB2, ADRM1, AGER, AIMP1, AKT2, ANOS1, AP3B1, ARRB1, BID, BIRC5, BMP1, BMP5, BMP7, BPIFB1, CACYBP, CBLC, CCL20, CD19, CD1D, CD22, CD247, CD74, CD79A, CD79B, CIITA, CMTM7, CSF2RB, CTF1, CTLA4, CTSG, CTSL, CX3CL1, CXCL17, CXCR4, CXCR6, DMBT1, ELAVL1, EREG, F2RL1, FGFR2, FURIN, GAL, GDF10, GDF15, GHRL, GMFB, GNAI1, GRAP2, GREM1, HDGF, HDGFL3, HGF, HLA-DMA, HLA-DOA, HLA-DOB, HLA-DPA1, HLA-DPB1, HLA-DQA1, HLA-DQB1, HLA-DRB1, HLA-DRB5, HMGB1, HSP90AA1, HSPA1A, HSPA2, HSPA4, HSPA6, HTR3A, IL11, IL1A, IL1R2, IL20RB, IL22RA1, IL24, IL33, INHBA, ISG20L2, ITGAL, ITGAV, ITK, JAG1, KITLG, KL, KRAS, LANCL1, LCK, LGR4, LIFR, LTB, LTBR, MAP2K1, MAP3K8, MC1R, MET, MIF, NCK2, NDRG1, NEDD4, NLRX1, NMB, NR0B2, NR2F2, NR3C2, NRAS, NTS, OAS1, OASL, OGN, PAK1, PAK2, PAK4, PDGFB, PIK3CG, PLAUR, PLCG2, PLSCR1, PML, PPARD, PPARG, PPIA, PPP3CA, PPP4C, PRKCA, PROCR, PSMC1, PSMC3, PSMC4, PSMC5, PSMC6, PSMD1, PSMD11, PSMD13, PSMD14, PSMD2, PSMD4, PSMD8, PSME2, PSME3, PTHLH, PTPRC, PTX3, RAC1, RAET1E, RARG, RELA, RELB, RFXAP, ROBO2, RORA, S100A10, S100A11, S100A16, S100P, SCGB3A1, SEMA3A, SEMA3C, SEMA4G, SEMA7A, SERPIND1, SFTPD, SHC3, SOD1, STAT1, SYTL1, TAP1, TAP2, TBK1, TFRC, TKFC, TLR2, TMSB10, TNFRSF10C, TNFRSF11A, TNFRSF13C, TNFRSF14, TNFRSF17, TNFRSF19, TNFRSF1A, TNFSF13, TRIM22, TUBB3, VAV2, VEGFD, VIPR1, VTN, WFDC2, XCL2, ZAP70
Column: Table1.XLSX-Supplementary_table_3_coexpress-gene_IMGs
Caption: Click here for additional data file

Genes (186): ACKR1, ACTG1, ADA2, ADAR, ADIPOR2, ADRB1, ADRB2, ADRM1, AGER, AIMP1, AKT2, ANOS1, AP3B1, ARRB1, BID, BIRC5, BMP1, BMP5, BMP7, BPIFB1, CACYBP, CBLC, CCL20, CD19, CD1D, CD22, CD247, CD74, CD79A, CD79B, CIITA, CMTM7, CSF2RB, CTF1, CTLA4, CTSG, CTSL, CX3CL1, CXCL17, CXCR4, CXCR6, DMBT1, ELAVL1, EREG, F2RL1, FGFR2, FURIN, GAL, GDF10, GDF15, GHRL, GMFB, GNAI1, GRAP2, GREM1, HDGF, HDGFL3, HGF, HLA-DOB, HMGB1, HSP90AA1, HSPA1A, HSPA2, HSPA4, HSPA6, HTR3A, IL11, IL1A, IL1R2, IL20RB, IL22RA1, IL24, IL33, INHBA, ISG20L2, ITGAL, ITGAV, ITK, JAG1, KITLG, KL, KRAS, LANCL1, LCK, LGR4, LIFR, LTB, LTBR, MAP2K1, MAP3K8, MC1R, MET, MIF, NCK2, NDRG1, NEDD4, NLRX1, NMB, NR0B2, NR2F2, NR3C2, NRAS, NTS, OAS1, OASL, OGN, PAK1, PAK2, PAK4, PDGFB, PIK3CG, PLAUR, PLCG2, PLSCR1, PML, PPARD, PPARG, PPIA, PPP3CA, PPP4C, PRKCA, PROCR, PSMC1, PSMC3, PSMC4, PSMC5, PSMC6, PSMD1, PSMD11, PSMD13, PSMD14, PSMD2, PSMD4, PSMD8, PSME2, PSME3, PTHLH, PTPRC, PTX3, RAC1, RAET1E, RARG, RELA, RELB, RFXAP, ROBO2, RORA, S100A10, S100A11, S100A16, S100P, SCGB3A1, SEMA3A, SEMA3C, SEMA4G, SEMA7A, SERPIND1, SFTPD, SHC3, SOD1, STAT1, SYTL1, TAP1, TAP2, TBK1, TFRC, TKFC, TLR2, TMSB10, TNFRSF10C, TNFRSF11A, TNFRSF13C, TNFRSF14, TNFRSF17, TNFRSF19, TNFRSF1A, TNFSF13, TRIM22, TUBB3, VAV2, VEGFD, VIPR1, VTN, WFDC2, XCL2, ZAP70
Column: Table3.XLSX-Sumpplementary_table2_unicox_IM-uni_cox_sig_genes
Caption: Click here for additional data file

Paper: PMC9136055
